Paper: PMC10081223
Gene lists read by software from the paper's tables and supplementary files (Rummagene). Names were converted to human gene symbols, whatever the organism studied; row order is not kept.

Column: media-2.xlsx-TobiasBenchmark-TF
Caption: bacterial artificial chromosomes (BACs) containing a total of 5.6 Mb of the human genome (**Extended Data Table 1**)
Genes (61): PKNOX1, GATA1, NR2C2, HMBOX1, ZBED1, NFE2, ATF1, NFIC, NFIX, NR2F2, ELF2, CREB3, MAX, TFE3, STAT5A, ELF1, ZNF281, JUND, GATA2, SOX6, RFX1, BACH1, GABPA, GMEB1, CEBPG, IKZF1, BHLHE40, CEBPB, ELF4, E2F5, MAFK, TFCP2, HINFP, TFDP1, IRF2, ESRRA, PBX2, FOXK2, CREB3L1, CREB1, ZNF143, E2F1, VEZF1, ELK1, EGR1, USF2, ETV5, CREM, NR2F1, ATF2, MXI1, MAFF, MAFG, NRF1, MNT, CTCF, FOSL1, SIX5, ZKSCAN1, ETV1, MITF

Column: media-3.xlsx-Bone_marrow_TF_habitation_model-TF
Caption: HINT-ATAC and 0.62 for TOBIAS when benchmarked at a matched recall, Fig. 2f and **Extended Data Table 2**
Genes (46): CREB1, E2F4, ATF2, JUNB, POU2F2, KMT2A, BACH2, ELK1, RUNX3, E2F1, GATA2, CTCF, KLF1, EBF1, BHLHE40, ZBTB33, SRF, NFYB, USF2, ATF3, TAL1, YY1, STAT1, IRF1, MXI1, ETV6, IRF4, NFYA, RELA, SPI1, ETS1, ZBED1, MYC, SPIB, IKZF1, EGR1, NRF1, MAX, GATA1, TFDP1, ELF1, TBX21, ZNF143, TCF12, NFE2, MAZ
